Paper: PMC3569414
Gene lists read by software from the paper's tables and supplementary files (Rummagene). Names were converted to human gene symbols, whatever the organism studied; row order is not kept.

Column: pone.0056535.s006.xls-Sheet1-Unnamed_9
Caption: up-regulated (fold change; FC>2; p<0.05) and 95 were down-regulated (FC<−2; p<0.05) in the sperm (**Table S4**)  Differentially expressed genes (n = 155) between the sperm and the testes. A list of the 60 sperm up-regulated and 95 sperm down-regulated genes, their NCBI and RefSeq accession numbers, logFC-log2 fold change in expression between sperm and testes; AveExpr-average log2-expression level of that gene across red-green channels, and P-value; NULL–no annotation; #NA = unknown.(XLS)  Click here for additional data file
Genes (46): AQR ATP5MG CABYR CALM3 CISD1 CITED1 CKLF COX7C DNAJA1 DYNLT1 EIF3E GSTA1 GSTM3 GSTM4 KIAA2013 LCA5 LSM3 P2RX2 PIAS2 PREP PRPSAP1 PTMA RPL10 RPL26 RPL28 RPS25 RPS27A RPS27L RPS3A SMARCB1 SPA17 STMN3 SUMO2 TM2D2 TMSB4X TPT1 TTBK2 TUBA3C UBC UQCR10 UQCRB USP15 VEZT WASHC3 YBX3 ZNF77

Column: pone.0056535.s008.docx-0-Gene_symbol
Caption: Because the horse (ERANGE) and human (GOanna) annotations shared only 136 genes in common (**Table S6**)  List of the 136 genes from RNA-seq data with structural annotations both in the horse and the human genome. (DOCX)  Click here for additional data file
Genes (136): AARSD1 ACAD9 ACADVL ACTG1 AHNAK ANKRD11 ANKRD17 ANXA2 AP1M1 AP2M1 API5 B2M BBX BMAL1 BRD4 CALCOCO1 CAPRIN1 CAST CCNI CCR5 CD40 CDK11A CHD2 CLPTM1 COL14A1 COL1A1 COL9A2 COMP COPE COPS3 CRISP2 CRISP3 CTNNB1 CXXC1 CYP17A1 CYP19A1 DCTN1 DNAJC7 EEF1A1 EEF1G EIF3C EIF4A1 EIF4G1 EIF4G3 ELL2 EWSR1 FAU FGFR2 FIBP FILIP1L GPAT4 GPX1 GTF2I HBP1 HMGCS1 HNRNPUL1 HSP90AA1 HSP90AB1 HSPA4 HSPA9 IL1A IL4R IMMT INCENP INTS3 INTS6 KATNA1 KIF1B KMT2E LPP LTF MAOA MAP4K1 MC1R MCM3AP MDH2 MRPL11 MYH10 NCAPG2 NCKAP1 NCOR1 NHLRC2 NRBP1 NRDC NXF1 OAZ2 OAZ3 OGA PA2G4 PAF1 PC PDCD11 PDCD6IP PER2 PFKP PHIP PIM1 PKM PLAUR PLCG2 POLDIP2 PPP6R3 PRM1 PRMT1 PRNP PSAP PSMC3 PSMD13 PSMD2 RAB11FIP4 RANBP1 RBM26 RNF41 RPL5 RPS12 RPS4X SAP130 SELP SF3B2 SGMS1 SMARCA2 SOX9 SPTBN1 STK31 STK39 SUPT6H TAX1BP1 TBL3 TIMP2 TLE1 TNP2 TUT7 UBA1 UNK XPO6 ZKSCAN1

Column: pone.0056535.pdf-3-Unnamed_3
Genes (19): CASP1 COL2A1 CRISP2 CRISP3 CTNNBIP1 DNTTIP2 FBXO9 FGD3 HSP90B1 LCP1 LYRM1 MMP1 MMP3 NDUFV2 NEMF PDIA4 PKM PRM1 TNP2
